Source: Rummagene, which extracts columns of genes from supplementary tables. Genes are given as human symbols even where the study used another organism, and not in the table's order.

Genes (89): EVI2A TPM3 HOXB7 POPDC3 RBM24 MYH1 MB HOXA5 MARCHF1 TNNI2 TNC CKM KLHL41 CHI3L1 MS4A7 PPDPFL MYBPC2 NRAP MYL11 MYH2 PHLDA2 ACTN2 TNNC1 TTN ISM1 PLA2G7 MYOT PKIA TPM1 LMOD2 PAX3 IGL ASPN HOXA10 ACTA1 MYH6 ANKDD1A CHI3L2 HOXC9 HOXA7 COL6A6 FGFBP2 CRISPLD1 MYL1 BGN SMPX TNNC2 ZIC1 AMPD1 HSPB3 CSRP3 ENO3 CA3 CADM2 HOXA9 SAMSN1 LDB3 CNTN4 NEB MYL2 MYBPC1 PDLIM5 NPY1R XIRP2 JCHAIN ATP8B4 CLEC7A MSR1 CP HOXA3 TNNT1 PCDH7 PPBP RNASE6 LYZ APOBEC2 MYOZ2 CSN1S1 SLN ASB5 HOXC6 HOXC10 CMYA5 MYOZ1 PRG4 ALDH1A3 CCN1 FCER1A TRDN
Column: SCI2015-592090.nxml--Gene_symbol
Caption: of the genes found in the TOP50 downregulated genes belonged to the “muscle function” (**Table 1**)  TOP50 of the down- and upregulated genes between knee and chin adipose tissue depots from the large scale transcriptomic experimentACTA1MYH2KBTBD10MYL1CKMMYBPC1MBMYL2SLNCSRP3NEBMYOTTTNSMPXCOL6A6TNNC2TNNI2TNNC1TNNT1XIRP2TPM1ENO3PDLIM5ASB5MYLPFCADM2MYH6CA3MYBPC2MYOZ1ACTN2TRDNCYR61PAX3AMPD1LDB3LMOD2TPM3APOBEC2C8orf22RBM24CMYA5PKIAPCDH7HSPB3PPBPMYH1NRAPPOPDC3MYOZ2HOXA10HOXA9HOXC6TNCHOXC10IGH@///IGHG1///IGJCHI3L1SAA1///SAA2HOXA3HOXC9CYAT1///IGLV1-44ASPNHOXA5ATP8B4IGL@CSN1S1PRG4IGH@///IGHA1HOXA7HOXB7IGLV1-44ALDH1A3FGFBP2ZIC1CPIGK@///IGKCISM1PHLDA2NPY1REVI2AFCER1AMSR1CNTN4IGKCPLA2G7MS4A7RNASE6CRISPLD1CHI3L2CLEC7ALYZBGNMARCH1IGK@///IGKC///LOC100291464SAMSN1ANKDD1A

Paper: PMC4334981
